Source: Rummagene, which extracts columns of genes from supplementary tables. Genes are given as human symbols even where the study used another organism, and not in the table's order.

Genes (35): H3C2, H1-4, H4C14, H2BC15, H2AC6, H2BC11, H3C14, H4C3, H2AC14, H3C7, H2AC17, H3C8, H2AC7, H2BC18, H2AC16, H1-5, H2AC13, H2AC8, H2BC21, H3C3, H3C4, H4C11, H4C12, H4C8, H2AC12, H4C5, H4C2, H2AC20, H2BC17, H3C10, H2AC18, H2BC5, H2BC9, H2BC13, H2AC11
Column: 41598_2024_76737_MOESM1_ESM.xlsx-Supplementary_Table_4-Supplementary_Table_4_Expressional_Pattern_of_Histone_Families_Under_Microgravity

Paper: PMC11514040
